Gene lists read by software from the paper's tables and supplementary files (Rummagene). Names were converted to human gene symbols, whatever the organism studied; row order is not kept.

Genes (5): USF1, DUSP18, SQLE, HMGCR, SREBF2
Column: 41467_2024_50138_MOESM1_ESM.pdf-0-Antibody

Genes (8): MVD, DHCR7, SQLE, EBP, MVK, SREBF2, ACAT2, HMGCR
Column: 41467_2024_50138_MOESM11_ESM.xlsx-Fig_2-Unnamed_40

Genes (10): IDI1, SQLE, FDFT1, MVD, ACAT2, SREBF2, HMGCS1, DHCR7, HMGCR, MVK
Column: 41467_2024_50138_MOESM11_ESM.xlsx-Supplemental_Fig_3-Unnamed_16; 41467_2024_50138_MOESM11_ESM.xlsx-Supplemental_Fig_12-Unnamed_9

Paper: PMC11239938
